Paper: PMC6978790
Source: Rummagene, which extracts columns of genes from supplementary tables. Genes are given as human symbols even where the study used another organism, and not in the table's order.

Column: lqaa003.nxml--Gene
Caption: Of the 33 SNPs, **2**  Validation of SNPs from example 3LOC107984915RORCDAPFADS2SH2B3LOC107985484TOM1
Genes (5): SH2B3 RORC TOM1 FADS2 DAP
